Gene lists read by software from the paper's tables and supplementary files (Rummagene). Names were converted to human gene symbols, whatever the organism studied; row order is not kept.

Genes (656): APBB1IP, IL4, IFNA2, HSPD1, ITM2C, SUPT5H, CDKL1, ZBTB11, TBL1X, DIXDC1, GTF2H1, VEGFA, E2F1, ARFGEF1, GNB5, RDH12, CCN4, SLN, GSTZ1, DHCR24, FASTKD2, FZD5, SLC8A3, TRIM34, PHYKPL, PRDM1, PIGK, EXOC2, FBLN1, NDUFB1, LPIN1, STC2, MYL3, MEF2A, ZBTB38, SSTR1, SCARF1, NTRK3, NFATC3, CLU, STAM, PAPSS1, PROX1, CDS2, DAW1, CHRNB3, MAEA, C3AR1, SIX1, NPB, ACSS1, RERGL, KCNJ16, ERCC2, OR51I1, MARCKS, MED15, KLHL21, PHOX2B, BMP4, SLC35H1, ARAP1, CCR6, TRIM27, PANX3, ADCY6, CSRP1, PKN2, CNOT2, KCNA2, MELK, CNTN2, FLNA, RAB25, CCNL1, BRCA2, RANBP3, DNM1L, CUL3, OR2T2, OGT, CRK, CRCP, GSTA1, PLA2G4A, CYP17A1, IL12RB1, SPART, WNT5A, CRX, PRMT6, KNCN, LMOD3, VAMP7, SMAD1, CORO1A, TRIM40, GAR1, GLMN, ATG13, CBLN1, JAG1, PLOD2, CDK1, FOSL1, AKR1C4, PPP3CA, SPRR2F, IKBKB, JMJD6, PEX16, ANO6, OR2D3, PKHD1, POLR3A, ZSCAN5B, POLR2L, BORA, FYN, NADK2, VPS26C, LTA, DSG2, CDKN2A, MBNL1, BMP6, TNKS2, WNT4, H1-3, NBN, STXBP1, ZNF480, SLC12A9, YRDC, SEMA7A, RXRA, OR13F1, SETDB1, RTP3, KIF4A, SMAD4, NTSR2, CCL3, IL20RA, CARD16, A2M, TAL1, RPS3, SF3A2, DPH2, GTF2A1, SLC34A1, RYK, FGF1, RIPK1, RET, BLM, TRPC7, PF4, NOL11, SLC2A8, LARS2, SLC39A4, TESMIN, SYT4, PDE3A, PRKG1, ITGB7, TUSC3, TNNC1, PDGFRB, CALCR, CX3CL1, CIB1, SLITRK2, ROPN1B, CHST12, PLA2G4F, TLE2, ARF1, GEM, KCNA6, BARHL2, MALT1, RASGEF1C, POMT1, CR2, DZIP1, FLT1, SDC3, MAPT, OR5T3, EVI5L, KDM2B, AKR1C2, SH3GL1, EEF2, MFAP5, SEMA3A, PSME2, HEXB, UHRF1, DVL1, KCNV2, KRT31, ITGB1BP1, PSMB3, ANKRD6, NPTX2, KCNA1, RTN4R, ELF1, PTN, SLC38A1, CAV1, CYCS, LILRB1, CENPO, SLC25A10, TXNDC12, MSMO1, NIBAN1, SNAI2, APOC2, PDGFRA, GTPBP4, GPR63, STRA6, SMPDL3A, WWOX, PRKCI, PPP1R9B, DNM3, OPRD1, WRNIP1, CDC6, CAV2, MAFB, H1-8, PGLYRP1, WBP11, SLC17A8, SLC11A1, CTNNB1, RGS11, DCHS1, ALDH5A1, MCUR1, RGS2, TEK, NDUFC1, C8G, MEF2C, OR10A4, SELP, KIF5B, NAMPT, RPS3A, HSPH1, PRNP, LIMK1, NRAS, CIRBP, DCTN4, RPS5, KCNB2, ARL6IP5, STX11, KDF1, ANKRD49, PLEKHA8, ADAM15, NEURL1B, SLC39A13, ANAPC10, EMP2, CTNNA2, HDAC2, DYNC2H1, IFI16, CLASP2, NEUROD1, MACROH2A1, TPR, GIP, PIWIL2, ATR, YIF1A, ADCY8, PLK2, ADRB2, ABCB7, RPL35, WDR7, VCP, PSMA8, ENTPD1, CCP110, ESR2, RGS3, AKAP5, PEA15, DOCK7, APOE, GFAP, TMEM119, ATG14, VPS4A, ALB, NNT, GAS6, FGG, CAP1, TP73, ACOX1, NLRC4, HTRA2, MATR3, SMG6, CLEC10A, SPIRE2, GTF2H3, MYH10, NKX6-2, GCM2, MYO1C, DLG4, CCL20, PSMC4, PPIH, PAK3, MTRR, CDH23, ARPC2, CCDC66, CDKN1B, IL15, HOXD9, IL12B, LIPC, GNRH1, RECK, DDRGK1, WLS, OR51A4, MYO1A, ARNT, PSMD14, PDK1, TCEAL7, SLC35A1, FGF8, RAP2B, TYW1, THBD, SPTBN2, NEK6, SLC7A2, GNB1, FGF7, LUZP4, PRKAR2B, RPS12, NES, SOX12, OGG1, ECI2, NUP35, RORB, LGALS9, OR10AG1, PLSCR2, HNRNPM, UQCRH, PRPF18, CDC20, PTEN, MYD88, TADA2A, HBB, INPP4B, GIPC1, RAB11FIP5, MRPS31, TRIM21, CHRD, EDA, AQP1, SHOC2, PRKCE, LRRC19, GRIP1, ADCY2, CFAP221, DZIP3, EPHA2, TONSL, CPLX1, RBM15, PPP1R12A, SSU72, CCL18, ATOH1, PAQR3, SIN3B, CD36, LCE3A, B3GNT2, TXNDC2, PLG, MAP1LC3C, EXOC7, BTN3A1, ZFPM1, AIF1, BTG2, ANXA5, KIDINS220, AP1G1, SFN, HGS, LMTK3, ADAMTS12, MBIP, ISG20, INIP, SLC1A5, NUP54, SIRT1, ROBO2, RBFOX2, LPIN2, XBP1, DNAJA3, SLC13A3, EREG, DUSP14, UQCC3, AOPEP, CD74, CCL14, RAPGEF3, CHRNA4, HNF1B, COXFA4, SEMA4D, DCTD, CHN1, NFATC4, RNF180, STX12, DAB1, MMP27, TCIRG1, IRS2, PTH1R, CCDC88A, GSK3B, TGFBR2, DYNAP, GABRG2, RNPEPL1, SCN1B, PHKG2, RO60, KCNQ3, CTCFL, VIP, STOML2, NTRK2, IRF4, MEGF8, USP20, BRSK1, JUP, FOXC1, RANBP2, PSMC1, GPR143, PROC, TESC, VPS11, ADIRF, FAP, ITGB5, RNF40, ATP5MC1, FOXP3, SREBF1, CD79A, GJA10, RRP8, NKX3-1, CALR, KLK3, PSEN1, MORF4L2, HES1, AMELX, SLC6A7, LBX1, BMF, DHTKD1, SS18L1, UNC13A, NDUFA5, IFNA1, H2AX, G6PC2, SEC16B, TRAF2, BCL10, LGR4, OR1D2, SCAMP5, MUL1, HACE1, DNM2, RBP4, GFI1B, SLC8A1, FEZ1, DEFA1B, POU4F1, MESP1, C2CD5, C1D, C3, DRD1, TMEM67, SERINC2, RARG, RIC3, TBX1, LGMN, FUT8, PHYHIP, TRIM6, ZKSCAN1, MTDH, ADCY1, HGD, CASP12, DDX3Y, ZP3, CORO1B, ANXA2, RCHY1, HBZ, UNC13D, NKX2-5, IL10, PNPLA6, C8orf44-SGK3, ZP2, AGER, WNK3, PTGIR, MYL11, TSC1, ZNF679, ARID5B, SPSB2, PRLR, CDC20B, AEBP1, S1PR1, GPX3, KCNG4, KLF4, CALM1, SLC25A4, ANP32B, RGS19, ZEB2, GPC6, MAPK11, RPL10L, ROCK2, PCDH8, DNMT1, KCNE5, KPTN, CELSR2, B3GALT1, FZD1, RGS16, MED31, GABBR2, NR2E1, TFDP1, ACOT8, OR13A1, IL5, GJB5, PEX5L, STAP1, POM121, AKT1, MMD2, WFDC2, TNNI2, PROZ, DNAJC2, LCE1D, TCF12, RIN1, MDM2, HPX, HRC, MMS22L, APOB, CCL5, PTPRC, SPA17, ARHGAP26, IL15RA, NUP93, CAMK2D, CNR1, LLGL1, OR5L1, OR10K2, CLYBL, INHBB, TNFRSF14, CACNA2D4, ARTN, SPTB, HKDC1, CSTA, ABL1, ABLIM3, TGFB3, SERPINB13, LENG9, RFWD3, OSTM1, AMPD2, PIAS1, CACNB2, GK2, CALM2, MAP2K3, ITGB1, AASDHPPT, ITPR1, PRKN, HFE, POMGNT2, MAPK14, ATOX1, PTGS2, TLR7, DDX50, SLC26A2
Column: pone.0200003.s006.txt--Unnamed_240

Genes (656): PYCR1, CNBP, KCNH8, SHH, PAK5, SNAPIN, CDC6, OR51I2, SMARCD2, DYNC1I2, OR4K17, SEMA3B, FOXJ2, VPS4A, TLR3, PPP4R3B, KANK2, UTS2B, SDC2, NBR1, HLA-E, LYN, SH3RF2, ADPGK, TIMP3, KCNK3, TFG, ELF5, CDC20, ARHGEF39, PSMD13, CNP, MARCKS, ATP2B2, IL12B, ENPP1, STX1A, F2, RETN, NDRG4, SRC, ZNG1E, ODF2, PLA2G2E, EDN3, PROX1, HSPA2, LPAR1, MYLK2, PAIP1, PDLIM5, OR51F2, HOXA10, UBA52, PSMD8, SLC6A4, POLR2G, COL1A2, KCNE3, OBSL1, LCP1, KPNB1, PAQR3, CFAP70, SST, WAS, CCBE1, MRPS25, RABGEF1, MAPK8, APP, NME8, CACNG1, TBC1D5, NR4A2, BRAF, SUZ12, PPP1R37, TAP1, CRYGB, CALR, LRTM2, ATP11A, RET, DUX4, SHANK2, CDC16, NFX1, TBXA2R, PBX4, MAP2K6, SALL4, NGFR, APOBEC3A, RAB8A, PRKACA, ZFP36L1, PROS1, CD4, SHMT1, CCNB1, HDAC9, SH2B1, C2CD4A, GPC3, FGD4, AVPR2, ABL2, QDPR, PDE6G, RIC8A, MX1, CHEK1, PHKA1, GMPR, PPARGC1A, IZUMO1, HLA-DRB5, CD247, AKR1B10, MAPK8IP2, UBE2A, TRIM5, IFNL2, GPM6A, CDKN2D, LRTM1, RPL35A, SLC22A16, CD47, LRP10, DDB1, CLIC6, PCOLCE, NPAP1, CEBPG, KIF18A, CCL21, UBE2N, ABHD5, ATP1B4, MRPS18C, IL2, SCNM1, ADNP, CLIP1, ERO1A, CNTNAP1, ANGEL2, PPP2CA, NMD3, PTPN22, DAP, BMAL1, PFKM, ST3GAL3, ST13, SERPINA6, S1PR5, SPTBN5, ATP1A1, KISS1R, GBA1, RASGRF2, CHD3, MPC1, PNPT1, SNAI2, ALDH1A1, KLB, CXCR4, HLA-DQA1, KCNAB1, ACHE, GRIK4, PKN1, PAX2, POU2F1, IPCEF1, MTM1, SNX10, SEMA3F, UTRN, ENPEP, PDLIM2, CEP89, CITED2, PIK3C2G, ZC3HC1, OTUD7A, EPHA5, CFTR, FOXO1, CLCN5, CD300E, SHOX2, MVP, NKX6-2, RAPGEF2, DRD2, ACOT8, RGS2, URAD, ATP6V0D1, CADPS, DUSP10, ZNF37A, EPGN, SOCS2, BRINP2, H2AC25, CLCF1, PLEK2, GRIK3, CRKL, TNPO2, ALKBH3, TRIB3, SCNN1B, ARG1, CD6, AASS, GATA4, PDE3A, GALNT10, BCL2, WNT7A, DLG2, BNIP3, ELANE, FBL, CSNK2A1, ATM, RPA1, PLXNB1, RAD51AP1, TGM3, NPM1, EN1, CACNA1A, FAM170B, PDCD1LG2, TFAM, ETS1, NUDT15, STX3, BBS4, PTBP1, VWC2, GLP2R, RB1CC1, IGF1, NNAT, RALGAPA2, IFNG, SGF29, UBR2, MYBPC3, DCLK1, EHD1, HLA-DQA2, IL1R1, COPS4, GFRA2, TFIP11, BMPR1A, HACD3, CDC42EP1, OR1N1, SLC16A12, PICK1, COG6, SNX8, GPRC5B, GBX1, PPP1R9B, CC2D2A, STX1B, TSPY2, CD44, WNT1, ETHE1, STK11, PAK1, SIX1, HLCS, PTEN, DAPP1, TRAF3, DVL1, VWF, APAF1, TMC8, DKK1, ZNF502, TLR9, EFNA3, ICE1, NDUFV2, GAMT, APOB, TRIM37, MUC5B, CXCL8, SRGAP2, ADGRF5, MICALL1, PHOX2B, NSUN2, SLC25A6, NVL, CLVS1, PBX1, TTL, HSPA6, LPCAT3, PDCD1, USP6NL, AKT2, UBE2G2, GSK3B, TIAL1, PIGR, BRCA2, CXCL3, PSME3, DBI, ST6GALNAC3, SLC6A1, UQCRC1, APC, PARK7, GNA13, CRHR2, SFRP1, HPRT1, SECISBP2, MRPL9, EPS8, NR1H4, TFEB, KIF19, LRRK2, NTNG2, HEXB, CDY1, ATP7A, PRPF31, NSMCE1, CPT1B, ST3GAL2, SCUBE3, TAPBP, BAIAP2L2, FLCN, NPY2R, WNT6, CCL19, GRM1, FASTK, QTRT2, ACKR3, LRIG1, NUP58, CYLD, AMIGO1, CCT2, SEH1L, RGL2, PTGER1, CD74, PTGER3, DMXL2, NANOS3, RAF1, PHF13, CMTM7, ATG9B, FKBP1B, ANKZF1, SPINK1, WDR81, FADD, AP1S3, CHODL, TNFSF14, CTR9, MEF2C, ALX1, HPS5, OR13C4, RTTN, DHX15, BBIP1, POLR3D, ESRP1, OR10K1, MTREX, UNC13D, BTBD9, DLC1, OPA1, LYL1, WNT5A, GADL1, TNFRSF1A, CCL1, MINK1, ISG20, PCDHB4, LYRM7, MITD1, TRIM72, BSX, UNKL, POLDIP3, TRPV4, CASQ1, NFKBIL1, CSNK2A2, DDIT3, KCNE4, CCL5, RELN, CNGB3, RHOG, SPARCL1, ERH, TBC1D30, GALR3, SDC4, DDX54, NOBOX, KIF23, SLF2, SLC29A4, LTBR, MATN4, PPP3CB, CACNB3, COQ7, XCL1, FBXL7, PML, SIRT1, A4GNT, SENP6, THNSL2, NEO1, HPCA, SSH1, H3C2, MAP3K6, PGAP2, VAMP7, ANXA13, VAV1, STT3B, SYCE3, RARA, F2R, DGCR8, HPN, CRIPTO, ADCYAP1, CREB3L3, KCNH1, AVPR1A, PTTG1IP, TWIST1, SNRPB2, IGHMBP2, IQGAP3, HLA-B, MILR1, PRKAG3, DOP1B, PTH1R, RIPK2, LLGL1, OR2AJ1, ALOX15B, DRD3, KLHDC3, ARL8A, MYL12B, CACNG5, GDF6, RAP2A, PDGFRA, DNM2, RDH13, S100A16, ZC3H3, SRP54, FMOD, FLNB, SDK1, ST6GAL1, ZPR1, CR2, CTDSP2, CPAP, IGF2, GRIN1, SUPT6H, TAS2R46, FBXO4, TNFRSF18, ATP13A1, PTN, CLN3, TRIM28, CX3CL1, EPB41, CUL3, PLEKHG5, GPKOW, CSPG4, VAPB, UBE3C, KIF2C, GJA4, FSHB, GJB6, WNT10A, FAM86B2, ETF1, MSTO1, NOX5, WDR19, NDUFS4, CACNG8, ABRA, MED21, HECTD2, HAND2, HAND1, RCOR2, ERBB4, NDUFS1, IL23A, TET2, ERO1B, TDG, LGALS9, NCF4, VEGFA, STEAP2, PAX8, MAPK8IP3, AGK, LPIN1, SLC9A8, SLC6A8, ACTL7A, ARRB2, NOC2L, GALR2, NF1, SMURF2, MEF2A, NEUROD1, VPS13C, SPC25, STOX1, FGF19, RXRA, APOLD1, CEP128, KCNK17, TJP1, AKT1, PRKCA, LRRTM3, ARHGAP12, S1PR1, TRPV2, CSRNP3, ELAPOR1, FZD6, SPTLC1, BMPR2, CLN5, TPM4, KLF10, NDUFA11, PLA2G1B, OLFM4, GCNT1, IGFBP4, CSF1R, STUB1, PEG10, CARMIL2, BMP5, CBX5, SMAD2, NUP153, YWHAE, PAN3, OPRD1, BID, FFAR3, CDX4, OR8H1, MMP3, ADIPOQ, IL4, NEDD4, FLOT1, PTGER4, CLU, VPS33A, SDCBP, CYP27B1, SLC38A1, TP53, ARRB1, RAMP3, RPS6KA5, AURKAIP1, CADM1, BAG5, MYO15A, CYB5R2, DDX60, LST1, HUS1, ATP10A, ERP29, CNOT1, DGKE, UBE2J2, EHMT2, C8B, JUP, TK2, MEF2B, KCNE2, CUL1, CLDN1, KCNJ5, NTF3, STAR, SGO1, CTDP1, H4C6, DLG1, CTC1, IRF3, ANXA7, NRK, PSMB7, KIAA1549L, ACTR8
Column: pone.0200003.s006.txt--Unnamed_241

Genes (648): PCSK9, REPIN1, SNRNP25, BMPR1A, ARHGAP8, RGS9, TSPY10, SPAG9, CKLF, SLC9A6, POM121, ITGA6, NACC2, TUBA4A, BTG2, HMGCR, NGEF, SEMA5A, HSD17B2, C9, LTC4S, DUSP18, GDAP1, H3C10, STRA6, SKIL, MAPKAPK3, ADAR, DRD5, SLC25A4, ARHGEF18, KCNE1, BLMH, CEP350, IDE, NUTF2, WIPF1, PGR, VEGFC, HNF1B, GXYLT1, BAAT, PKLR, GREM1, EDN1, CASP5, ITGB1, BCL10, KIF14, GNAS, PDC, CYP1A2, TGFB1, LRP2, XRCC6, PODN, MUTYH, ATP11C, PNPT1, NGF, IGF1, MRPS10, TJP2, HRAS, SLC16A1, NTNG2, P2RX7, TPRA1, TKFC, CSNK1A1, CDKN1B, SLC39A4, ACSL1, TRIM22, CAPN3, NEK8, LGALS13, SFTPD, SIRT3, CCN2, SERPINB9, TP63, FST, MRPL15, FZD5, CALM1, ULK3, KLK12, IFIT1, SDCBP, B3GAT2, B4GALT5, UBE3A, VLDLR, NUP35, CDH13, TRPC4, EGFR, VPS37D, UBA52, ANXA6, MKI67, UCN, ZNF570, RAB3GAP1, AVPR1B, GAPDHS, DNAJC2, ANKFY1, FOXD1, GALNT10, PINX1, RXRA, MYO10, GAA, IKBKE, CCL4L2, FLOT2, CCL3L3, BOD1, NR1I3, CDC25B, SLC38A10, NUP210, EIF3L, HNRNPUL1, NHLH1, DERL1, SORBS2, ANKRD27, HNRNPK, SYK, LCP1, TIMP2, CCR7, ZNF146, NAPA, SYT12, CENPF, MYL2, WDR18, PTPRU, EDN3, OR52D1, ABCF1, PTPN11, XRCC5, CACNG5, ANP32B, TLR8, SLC25A20, NPTN, GDF2, CRY1, ZFX, TAOK1, NOD1, DIXDC1, PGK1, SCN4A, MYOG, MMD2, IDUA, CEBPA, PICALM, SLC6A17, PODXL, SLF1, BCL2L1, BMPER, SLC10A4, DRD1, SPPL2C, NFS1, ANAPC5, KCNK2, SLC12A6, ACSL4, COPZ1, JCHAIN, MYDGF, PIWIL2, CRHR2, GRIN2A, MAPK7, CLIC4, RASL10B, SLK, ALDOC, HOXB8, PIK3R4, ACE2, CLEC4M, DERA, DYNC2I2, DLC1, KCNJ11, BBS7, ISLR2, TGFBI, DNM2, RTN4R, CCT2, ADIPOQ, ECT2, PLA2G15, RPS15A, VEGFA, PSMC1, CRIP2, TUBB, SLC25A28, USP10, OPTN, MEIS1, HTRA1, XBP1, STAT1, RPL9, FGF19, LPIN1, SEMA4A, HPSE, CCL23, ANXA1, STX3, PIK3C2G, IFNB1, PTGS2, LIMD1, TBC1D32, BCL9L, IGBP1, IFT81, VWF, L2HGDH, S100A10, HERC2, GNAI3, CD24, IFNA16, CCP110, LIMK2, GFAP, HAMP, TSHZ1, IL6R, SCARF1, CPLANE1, ZP2, BIRC2, RNF40, MSH2, TLR4, ADAM17, ABCD3, PAX6, PLA2G4F, FOLH1, MED10, PIGQ, IL15, NAP1L1, TSPAN5, GP1BA, JUNB, TYMS, SIRT4, CPT1B, ABCC9, TBC1D16, HADHB, MRPS33, TBX1, SMO, PDPK1, PMCH, IL17RC, HES5, AP1AR, TP73, KCNA10, COQ3, UNC13B, OR1C1, NOS1AP, NDEL1, ICOS, SLIT1, GCNT1, PLA2G5, SRPK2, BRAF, EPO, CRMP1, IL27, NME8, CATSPER4, TBC1D8B, WNT7A, UGT1A7, RDH11, CLN8, HCN2, CNIH3, CEP97, BRAP, CAV3, BUB3, AREL1, CC2D2A, FASN, TBC1D25, UBE2C, ANK1, TCF12, APPL1, STK17A, PAX5, SNCB, DCAF1, KLHL14, PRLH, AHCYL2, SLC5A11, FOXM1, SLC2A3, ARHGAP33, RMC1, FZD2, GRM7, SF3A1, PSIP1, PLCG1, TRAK1, STK11, RORA, TNFRSF13B, SPAG5, MREG, DECR2, CCN1, ALB, PSMB9, IL10RB, HTR2C, TADA2B, MYH7B, CXCL10, EIF5A2, PATZ1, TRIM25, RELN, NONO, ANTXR1, SPHK1, PDGFA, CATSPER2, USH1C, IFNA2, CCL22, PLXNB2, NOTCH1, OXCT1, CCNE1, HOXB3, TRPM2, TXN, HOXA10, APP, SPINK5, KCNJ18, ZFPM2, CDK5R1, OR10A7, FAM131B, OSGEP, FAS, ZC3H15, FHL2, BASP1, SYF2, EPHA4, NPNT, TAB1, CLIC2, FBP1, SLC44A2, ARHGEF5, ARIH1, ARL6IP4, LONRF2, SART1, RAC1, TK1, CCND1, RIPK2, GALT, EIF2S2, INS, CLSTN1, EDA, MDFI, BNIP3, TSPYL2, PGF, TRIM32, NMRAL1, MSC, HUWE1, NKX6-3, KCNK12, STAB1, SELENOT, TFAP2B, ZFP36L1, RETN, AP1S3, SPOCK1, SKP2, PRKACB, ZP3, CKMT1A, FOXE3, F2R, ABCC11, HSP90AA1, XPO7, ZNF256, SHPK, SLC16A5, DUS1L, CPAP, FRAS1, NSUN2, DAB2IP, EIF2B2, RANGAP1, IL5, CSNK1E, AQR, LAX1, CHMP5, NR4A2, LMNA, MAP4K5, PPCS, TRERF1, YY1, POLR3D, PTPN5, MERTK, PPP6C, NCOA1, CDK9, IL2, CX3CL1, CAMK2N2, RALY, OR10W1, ASB2, FGF7, APOD, FOXH1, ABL1, PSMD4, SCGN, VAPB, SYT7, ACTN3, AURKB, ETV5, USP47, HAUS8, ARHGAP15, DDIT3, TARBP2, CD3G, ALOX15B, RESP18, MESD, IRS1, PIAS1, RRM2, CASP8, PRKACA, TNFSF12, MED12, PLOD1, CLU, NFYC, ATG5, GET3, LIPT2, GET4, PTK2, OR10V1, ITPKC, ENDOG, DHX58, CEMIP, ARHGDIA, POLR3H, PKN1, APBB2, DYRK1B, ACHE, H4C3, GRIN1, LTBP2, FBLN2, TTPA, NPAS4, SRD5A1, RNASEL, GBA1, VNN1, ATP2B3, VARS2, PLS3, RAB25, ATF7, NEDD4L, PEMT, EDNRA, PIK3R1, NFATC4, POU1F1, BRSK1, TCIM, ATP1A1, CITED1, DPM1, ATP5MG, SLC25A2, SLC6A4, LIMCH1, OFD1, NOTCH4, FGFR2, CCNB1IP1, TIAM2, IRAK3, MRPL44, E2F1, CTNNBIP1, TRAF2, CASP1, SOX3, HDAC9, ARRB1, ADAMTSL1, DPY19L2, EP300, RNF31, CX3CR1, MST1R, JAK3, NKX6-1, GPLD1, MAP3K20, SLC38A8, PDXP, FURIN, ZNF43, FSHR, SNAP23, ZNF367, ERAL1, CXCL13, MKS1, CDC50A, RPS24, DLG1, CNTN1, TGFB2, BAX, NPHP3, RAP2B, HMGCL, HSF4, AHI1, OR6Y1, RHBDL2, SLC23A2, ROCK2, LACRT, ABI3, HMGXB4, NOL3, ARHGEF2, CD44, GASK1B, KCNAB1, BCOR, AK7, SLC8A2, RACK1, MYO18A, CRIPT, AK1, GPER1, F10, RPL36A, RGL1, SEMA3E, PLXNB3, CCNA2, COL4A3, TANC2, CPB2, NEUROG1, ABCC8, CEBPB, NPR1, ANXA3, SLC7A2, SLC31A2, PSMB1, AREG, ACSL3, KATNAL1, NCOR1, UNC13C, PRDM13, SFRP2, FADS2, PACSIN3, TRIM23, TIAM1, OR6C1, JAM3, MLKL, AMBP, UGT2B11, PRNP, IFIH1, KATNA1, BAG4, NPVF, LDLRAD3, FLCN, TUBGCP3, ABHD6, CACNB4, INPP5B, UTS2R, NLGN4X
Column: pone.0200003.s006.txt--Unnamed_242

Genes (649): UBE2C, CPEB3, MYLK, VCAM1, CDK9, OXTR, RPL5, CD1B, DEFA3, EIF2S1, SDF2L1, LLGL1, SART3, PSMD1, RGS11, CD44, PTEN, PRAF2, EIF5AL1, PDE6B, MKNK2, GAR1, IPMK, RBBP8, FOXO1, PDXP, SF3B3, SACK1B, PSMC4, H4C5, GABRR3, CAD, DYNLL1, CACNB2, DCX, KDM4E, CCL21, ARF1, GK, HOMER1, ANXA6, CSNK2A2, TRIO, HLA-E, TBC1D3C, VDR, CEP57, FMO2, NUDT7, IGFBP5, F2R, CUL5, WDR19, ASAP3, TKT, LPXN, LAT, DNAH9, DEFB103B, MECP2, DDC, DAPK3, CAPN10, NENF, THBS4, TNFSF13, DCC, RRAS2, EHD1, TULP3, RELN, JAM3, HMGA1, SRGN, SLC22A3, H3C6, FDFT1, RGS4, SLC7A7, LRP8, CCNB1IP1, PRKAG2, JPH3, KCNAB1, OR2L8, WNK1, FZD6, LRRK2, LIPG, SCOC, APOE, FYTTD1, MARK2, ENO1, HSP90AB1, SLC4A5, RAC1, TNFRSF21, PKD2, FANCG, SLC29A4, SFRP1, DNAJB11, HOPX, HRG, ULK1, VPS25, CLN8, DHRS7C, CASP5, BUD31, ROCK2, MAN2B1, SRF, EP300, CPE, PRKCE, IL1B, DNASE1, ALPK3, WNT3, DGKD, CXCL1, M1AP, DIRAS1, RPL26L1, SOX9, GHR, PYCARD, GPS1, RICTOR, PSMB4, PRAMEF2, PGAP1, GPI, KRR1, NSMF, HACE1, LGALS9, SNX1, PRKCA, WDR5, NSD3, RNF31, PARP1, MIB1, BIRC2, RAP2B, CSK, INSR, DRD3, ITGB2, TUBE1, EZR, DCTN2, KNDC1, COX6A1, USP10, SLC4A2, PTCD1, NOCT, CCNE1, NSMCE2, CD28, PIK3CA, COL3A1, MYH7, SPINK8, BCL11B, ADAM17, TRMT10B, SNX5, RBFOX2, HLA-F, PRKACG, ACTR2, SOX11, POLD3, DRD2, PHB2, RASSF1, CACNA1C, SCD, MYOD1, WSB1, AP1G1, BLM, POSTN, RFTN1, RPS8, DMD, KCNH1, MIS18A, PGM3, S100A1, STX17, CDK5R1, AKAP8, HTRA2, ANKFY1, ING2, KLHL22, DERL1, GNG11, GLIPR2, LHX1, ZSCAN16, RNF8, KBTBD11, TRAIP, FLII, COMT, ARPP19, CRBN, KCNE1, IHH, STAT5A, CATSPERD, IL6, PSMB7, IL7R, GRIN3B, ATP6AP1, ARX, OR5L1, RUBCN, HS3ST4, BBC3, VAV2, CNTN2, OR6K3, CTSH, MRPL47, NES, HOXA11, BAMBI, LMX1A, ARRB1, TGFB1, TXN, CDK1, ING5, CEND1, FGF19, TGM1, RPL8, BMAL1, UQCR10, ITGB3, DNAH12, TMEM107, YTHDC2, SHH, HSPD1, ABLIM3, FLI1, B3GNT2, SAR1B, GTF2F2, ADRA2A, CDC23, TAOK2, PARP15, CITED1, RBMY1J, CLPTM1, NISCH, ABL1, CIB1, IRF3, CD27, SMC3, ZNF830, ANPEP, SLC16A4, SIDT2, DNM1, HIF3A, TRIM25, OR5AS1, CCDC22, HENMT1, CAVIN1, S100A14, VIPAS39, UBASH3B, CDKN2C, NLRP12, RIPK2, HAS3, GNAI2, PRMT1, SNIP1, BCL9, TRIM6, IL5, GAST, RHOBTB2, CTNNB1, SLC25A53, FBXO31, LRRN2, KRT13, GPD1, HARS1, ADCYAP1, CORO1C, CCSAP, SOHLH1, ADCK2, PRICKLE2, FCGR1A, TANC1, STX10, EPHA4, SIK1, GGTLC2, NPSR1, GNGT2, OPRK1, OPRD1, CX3CL1, CADM1, WNT5B, CLTRN, FAM20A, NCS1, CDC42EP4, SLC6A4, NR4A3, PLK1, UBE2V2, FRMD5, DMTF1, USP47, THBS1, PAH, CLEC4D, ZFYVE28, IL2RB, TMBIM6, FEM1B, EML2, BBS12, EIF6, NAPA, HRK, IKBKB, GALR1, RABGAP1L, ATG3, DSEL, RYR3, SEC23A, RHBDL1, WNT3A, CDC34, PRLR, SPINT2, PTPRS, PKD1L3, IPO8, FBLN2, CNTF, NCK1, TNFRSF11A, OLR1, SLIT2, RNF125, ANKRD17, ADSS2, KDM1A, TSPAN5, KDM2B, TIPE2, DLG4, CCL25, WNT10B, H3C3, DLGAP5, HES7, POLR2K, BAD, DSCAML1, SH3D19, ANXA2, PLBD2, DRAXIN, ATP5IF1, VAV1, CRCP, ALS2, MAPK14, URAD, ZBTB17, SRGAP1, PINK1, SNAP23, USP14, GSN, NR5A1, NRG1, PIK3C3, LAMA2, SSH2, ANAPC7, H2BC12, TIMM10, TUBG1, HLA-DPA1, HPSE, H4C14, SRD5A3, PDE4D, SMPDL3A, RAG1, CCDC8, VAMP5, HYAL2, MUC13, CASP9, PLCB1, ZNF486, MAP3K14, BMP2, GAD1, ARHGAP18, PRMT5, IDS, MAPK1, H1-2, APOH, TXNL4A, TAF5, POLD4, PTK7, TH, SPATA7, NRK, KLF1, ARHGAP10, NFE2L3, SIX1, BRCC3, MRPL53, CSF1R, C8G, PTH1R, MITD1, PHF21A, RAB5A, NKX2-2, IFT172, UNC13D, ALYREF, ISG20, GABRG1, MAPK8, HYKK, SLC47A1, OR4F21, ADAM9, GRIK2, MIER1, EPB41L4B, IQGAP1, SETDB1, NBEA, RB1, IRF4, FZD8, TFAP2A, FECH, OGA, RAB38, CUL1, PSMB8, TLR9, SERPINE1, ADCY1, FOS, USP4, TAF5L, FZD5, SLITRK6, H2AC18, SLC25A33, CCL5, MBD3L2, FBXO4, GPAM, MSX2, AGER, UTP15, KCNE5, DUOX2, HBA2, NRAS, CDON, TNPO2, BYSL, TIPRL, KRTAP17-1, CD59, CDK14, UBB, FUT7, UQCC2, ARRDC3, ANXA1, TRAF4, FA2H, COX15, H2AC12, OLFM1, PI4KA, CD38, FOXL2, HMGB1, MAP1A, ELK1, PRPS1, STMN1, GOLT1B, PNOC, LRP4, CLEC2D, AAAS, TBC1D32, USP49, CRKL, TNNI1, NPR1, OSBP, NME7, CACNG6, NOD2, SORL1, MLYCD, NRCAM, PPM1B, NLRP3, PRKACA, P2RX1, LEP, FLT1, MFAP2, KIF4A, OR10K1, TSFM, NYX, TRIB1, TIAM1, SDCBP, EPHA5, ABCD1, SLC7A1, ACTA2, CABS1, VCL, NCK2, DCLRE1B, MMP24, IL6R, NOTO, FAS, CHRNA7, DDHD1, TIMP2, ASCL1, LCK, NLRP1, PARD6A, DMRT3, ERCC2, KCNQ1, ARC, FETUB, TREX2, PNPLA6, IFT20, RNF41, OR52H1, PPID, DHX9, GABRR1, CASP8, TSSK3, PICK1, ANXA4, ATP13A1, BUB1B, PLPPR3, KDR, MIXL1, VPS8, OR52K1, LAX1, DYNC2H1, RDH10, CRY1, HSPA9, GRIP1, DDX60L, ATP1A3, TMPRSS3, NEDD4, EXOSC5, UBE2L6, LRRC32, OGG1, MAL, MTOR, GATA6, SLCO1B1, MUL1, CHST14, EDNRA, ERAL1, ZNF45, CPNE1, LHFPL5, ERI2, PAG1, GBP7, SPATA19, TNFSF14, SHC1, GPER1, CTSS, RAB11FIP2, PTN, PLCD3, GFAP, VEZF1, ERCC8, AGT, MBTPS1, EN1, SLC39A8, GABRA2, CLCN4, DVL3, ARFRP1, IFNG, NCALD, FGF1, KEAP1, FDX1
Column: pone.0200003.s006.txt--Unnamed_243

Genes (657): FOXD1, RALBP1, FNBP1L, PRDM1, DPEP1, TGFB3, EIF2AK4, CA4, LRGUK, WDR44, GJB3, USP9X, ALDH5A1, RAB6C, ACKR1, SIRT2, MVP, OR2T5, NEDD4, DDX39B, ITGB8, SCX, SEMA3B, TBCC, LPAR1, ROR2, CCL11, PTN, SLC26A11, UBE2J1, SLC17A3, FADS1, SLC8A1, TAS2R41, TULP1, ATP1B4, MLXIPL, TANC2, AVPR1B, ARHGAP4, MBIP, SPECC1L, HBEGF, ZFYVE21, OTX1, PLK3, TCF7L2, VCL, GRM4, NEGR1, FAT1, DNAH7, TRAF4, MEPCE, RPLP1, GET3, RPL14, PIF1, PSMD3, LHX2, MYBPC1, LHX3, TBCE, ATP6V0D1, PRAMEF11, PARK7, KIF6, AURKA, TYK2, AMT, UBA52, SNX9, TNFRSF8, SLC25A16, NUP42, STOML2, HTR3C, GPLD1, MGARP, P2RX1, CAV3, NOD2, TGFB2, PATL2, MRGPRX1, SEZ6, GCK, CDK5RAP2, HK2, SPOCK1, STX11, RBX1, NR0B2, MAP4, LRRC15, RAB7A, SERPINB6, HMGCR, NOA1, NOD1, MRPL2, MED24, TBX1, BAX, DLGAP5, TBC1D13, AKAP6, DNAAF1, ACE, KCNJ16, CEP43, HOXA1, ICAM1, OXCT1, PROP1, TMED2, NRG2, ENKUR, CAND1, RERE, MAPKAPK3, ADAMTS5, PBK, TRIAP1, CHRNA7, NCKAP1L, SIRT1, USP22, EIF2B4, SLC11A2, HNRNPM, RIT2, TOX4, FTSJ3, CATSPER2, ROBO4, FAM3B, FLT3, LTBP2, PTPN6, PLRG1, CHMP5, TSPAN6, IL7R, PGF, PNKD, HYAL2, GJB7, IKBKE, AP1G1, RAB2A, RNF138, LCP1, DUSP22, STK11, SERPINA4, PDE12, ST6GAL1, CDK2, SH2D6, CRCP, H4C9, GPR37L1, THBS1, RAD1, RSPO1, CEBPB, DCST1, ACVRL1, GLP1R, BBS7, CSRP1, TNFSF15, ZC3HC1, UBA7, MGAT5B, PPP2CA, NCAN, FZR1, BIRC5, CDC14B, TSPOAP1, ENY2, FGF9, YWHAE, NDUFB8, MGAT4A, BAK1, WDR62, LSM11, GRIN2B, NNAT, FOXA1, SCNN1G, OBSCN, LAMB2, ZNF221, AGXT2, CREM, HS3ST3B1, PHOX2B, SRGAP2C, CADPS2, GOLGA7, CALM1, PTGS2, DLX1, IL36R, TBX3, COCH, CDC20, EIF4E1B, INSR, CALCA, PFDN5, PSEN1, TMPRSS9, VAPB, MYOD1, PARP1, PRKACA, INTS3, QPRT, GNS, GDF15, PCDHA1, KDM4C, MEI1, APBA2, BPNT1, PKN1, RAC1, PLCH2, LDHAL6B, NEDD4L, TMEM201, PLA2G6, ENG, PGLYRP1, HIF1AN, CBR1, ATOH8, CXADR, DNM3, CDS1, APBA3, AP1B1, S1PR1, UNC5B, RPP38, FAM20A, GOLGA6D, RBM3, PPP2R3A, DLG1, FZD10, SLU7, ARL3, CADM1, OPRL1, SETX, RUNDC3A, NAP1L1, CCT8, SMAD2, TNFRSF13B, AHCYL1, NAAA, SEMA6A, PLCB1, VAV1, SPI1, IL6, ANKMY2, TUBA1A, B4GALNT1, PSMD14, APOBEC3G, GALC, CCR6, HAND1, SEC24B, MAP4K5, AHRR, MAS1, CD81, GALNT5, AHI1, IFNA8, ANXA1, XRCC6, PITX1, SEL1L, CTDNEP1, DLC1, TAGLN, RUNX2, FFAR4, PSMD4, C4A, HMGB2, BDH1, VANGL2, HOXA9, CENPA, FOS, SDHD, UBE2U, NIPAL2, LAMTOR4, LPAR3, CX3CR1, MED1, APOE, SCARB1, ADAMTS1, TMEM119, LAT2, DHFR2, CENPT, MYO19, MAP3K20, SMPDL3A, TIMM22, WNT1, CLIC6, DEGS1, RING1, OR51A2, NUP54, DOC2A, MAPK8IP3, PLA2G2F, SERP1, OR4F17, GNAQ, XPOT, RAE1, PSPH, NPPA, ASIC2, MUS81, LSM4, POSTN, XBP1, DNAJB6, PRKG1, NAV1, CAPN6, FRZB, SIGMAR1, HNRNPK, RAB3GAP1, MPC1, GHRL, SFRP1, RAD52, SPTAN1, TBX4, PATZ1, PDGFRA, NTN1, NAGS, MACO1, CBX7, ZNF226, NCOR1, EMSY, GLRA1, HNRNPD, HCN4, IFNA13, RGP1, HERPUD1, EXOSC7, TBX2, RET, ERBB2, COX6C, KCNJ11, KIF20B, TLR2, TFPT, HSPA2, PRKAR1A, TCF21, FGF14, BMP7, MUC5AC, ECE1, OR8S1, INS, PPAT, CYP26B1, EEF1E1, ECM1, RAPGEF6, ZFP36, H4C6, SLC30A4, RNF14, RAB11B, THEMIS, CHAD, AQP8, CDKN1B, MYO1A, CACNA2D3, CDC42, MAPK7, CTSK, EVC, APOBEC3B, VPS26B, TDRD7, SOD1, BIRC2, DEFB126, ALPK1, PPP1CA, FURIN, FBXW5, MID1IP1, TSPAN9, OR1C1, SERPINE2, WNT10B, UBXN2A, SATB1, CLEC4D, MSH6, TAF11, ANGPTL3, GZMB, PPM1D, CCL21, NFATC4, TNFAIP1, EEA1, LIMK2, DAPK3, P2RY13, FOLR1, FABP6, PLA2G1B, TOPBP1, PPP6R3, MMP19, SLC35B2, SSTR1, GRIK5, MSRB2, CD164, NME2, SLIT3, NOX5, JUNB, RHOBTB3, WT1, ATP1A1, SSX7, PAK6, CHST13, RCSD1, IRF1, PANK4, MEIS3, NEK11, USP15, PEX2, STAT5A, ABL1, KCNB1, EDN1, H4C13, PRKCZ, ITCH, ABCC1, KIF26A, FUS, TBC1D20, MGRN1, DTNA, METTL16, PPRC1, PTPN23, SPEN, ATG9A, TPGS1, SMPD4, COX5B, PTPRZ1, PTPRJ, RPS9, ITGA1, KLRK1, STOX1, SLC29A4, ALS2CL, AHCYL2, CSPG4, IFT43, EGFR, UBR2, CUL7, KCNA2, NAPA, GBA1, ATG7, C1QBP, AGO2, IGFBP1, EIF4EBP1, IRF7, KIT, BBS4, FLRT3, CLEC9A, ACTR2, CPNE3, LPCAT2, NDUFS6, RHOV, OR2L8, VPS52, GGT1, CDK5R1, OSTN, HAVCR2, F2, NRAS, MINK1, UBE2G1, NGFR, AQP1, SLC39A14, HSP90AA1, EEF2K, PICK1, GLI3, RPS6KA3, IFT70A, SP100, SLC25A41, ERCC4, TGFBR1, NDUFV1, RAB3GAP2, PDE2A, TMEM138, LYN, BMP2, RXRA, DDIT4, ENOX1, RTF1, CHRM3, UGGT1, RASAL1, ANGPTL4, MYBPC3, ADORA1, LUM, IKBKG, E4F1, PPARGC1B, HADHA, ARPC1A, CPXM2, TOM1L2, CHMP3, DDX3Y, HMSD, GABRB3, CDK5R2, PRNP, CD93, CEP83, EZH2, FAM20B, MAFA, LPGAT1, MYH3, ARID3A, NRBP2, AARSD1, CLNK, KLHL21, FUZ, DLGAP1, ITGA2, RPL28, ATAT1, UBE2K, F7, PDS5B, STING1, STK10, YTHDC1, PARP2, OR5V1, GDF5, CORO2A, HLA-DRB1, PML, ADA, SLC38A4, CLCNKB, MRPS9, STARD7, ARF6, BMP6, FBXL7, POLR2B, CDC45, PRKAR2B, HPSE, ABHD5, ITPKB, SGK3, MAPK14, ID3, LAT, CARMIL2, CXCL6, CTSB, DDX46, INSIG2, DLG4, QKI, CLTC, FERMT3, CD248, SAA1, PTPRK, CLCA4, C3, LPIN1, SCRT2, TOM1L1, IPO5, JAK3, USP27X, TMEM176B, MALT1, GKN1, SCYL3, DHCR24, SIAH3, OR4K17, SLC6A4, HNRNPC, FGR, SOX10, NFATC2, PMCH, BMPR1B
Column: pone.0200003.s006.txt--Unnamed_244

Genes (637): ITPR1, BAG6, GLI3, NF1, MVB12A, ERN1, EIF5A, IL1B, HK2, H1-7, PSMA5, SPTB, TARS1, DAB2IP, CD46, MIF4GD, AGPAT3, TSPAN12, SDCBP, HSD17B12, POGZ, EGR2, SDK2, RRM2B, CPEB2, TWSG1, NCOA6, RAB11A, ITGA3, UBC, RAB21, HNRNPUL1, RNF7, LAMTOR4, SLCO2A1, BRK1, BLOC1S6, RAB19, SLC7A3, PIK3R6, GSN, CLU, TNFRSF11A, TOPORS, RECQL5, CADPS2, JAG2, CDC42EP1, BMPR2, CACNB4, MTHFD2L, APLN, NAPB, IL6, VAMP1, SPTBN1, NHERF1, HRAS, MAN2A1, OR7A17, TRHDE, CNOT1, PIK3R2, FGFR3, CHRNA3, TSHB, NOTCH1, RFFL, PLCG2, GNB1, FGF2, SPRY4, ACSM3, AP3M1, SLCO2B1, XPA, GPR21, ARHGAP29, AUP1, GSS, BRINP3, MRPS25, COL4A3, SIRPA, INSIG2, BCL2, MRPS2, FABP6, TWIST1, HNF1B, TNRC6C, IFNE, HOOK2, ATP1A4, NFATC4, CTDP1, BRCA1, ARHGAP35, BOD1L1, BBS7, NUP58, RBPJ, SUN1, HTR2A, IFNAR1, RPL11, CLASP2, PPARA, PDPK1, MYH10, CIDEA, ING2, CCL23, NET1, DHX58, NDEL1, GDNF, PPM1N, SOS1, NR2E1, GAA, ICOSLG, TMEM120A, SYT8, HLA-DRB5, CRLF2, CD86, NSMCE2, HES1, CSNK1E, BAIAP2, UNC13B, RABEP1, UNC5D, SMC1A, GAB2, EXTL3, EFEMP1, EP300, SLC35F6, MBD3, SLITRK2, OXT, PIGQ, FAU, DBI, PRDX4, PAK3, ABAT, MAP4, POMT2, TRPV2, PRKD2, CYP26B1, OPN1MW, NLRP1, CACNA2D4, CCDC88C, BCL2L1, CENPA, OR10Z1, NKX2-5, ACSS1, PRKCZ, FCGR3A, SHTN1, IL11, CATSPER4, CASQ2, FBXO32, PIK3CD, TRIM28, SLC9A1, CD52, IRAK2, USP16, JAK2, HSPD1, TRIM5, RIMS3, IRF8, EPHA4, COL9A3, PRKCI, DAPK3, SRGAP1, RPS16, WDR6, SFXN1, NUP133, LAMTOR2, SLC39A10, SMYD3, ST6GAL1, NDUFS5, RGS13, NAT16, DEFB134, PTPRA, EXOC1, ELP4, ARL13B, CFAP126, WBP2, HIC1, TRIM25, ADA, OR8B4, PLA2G6, GLUL, CRB2, FRMD4B, CALM1, IL26, RPE, PASK, ZDHHC17, CORO1B, PSAP, RPS18, KDR, FER, BBC3, CARTPT, BBS4, TRAM1, SORBS3, MAP2K6, SIRT6, VCL, EOMES, ARID2, ACE2, MUL1, OCA2, GRIN2A, HEXIM1, MYH14, PRKAR1A, RB1, SOCS3, TFAP2E, SEC31A, FGD2, ZCRB1, NCK1, GNPDA1, ASPH, UBE2J2, ATP2B4, AKR1C4, PGLYRP4, IGF1, AURKAIP1, KPNA4, SLCO1A2, MPV17L, SLC6A12, FZD2, BCL2L11, ARG1, RYR2, TAS2R20, AGTPBP1, DPY19L1, DRD1, SCN1A, PRMT1, RAD51, ADSL, DEPDC5, ITGB2, SYT9, TRADD, CACNA1D, EDN3, TRIM21, RPLP2, TNN, PAFAH1B1, SLC22A10, SESN2, CDH1, SLC16A5, KLRK1, JUN, GIPC1, PYHIN1, GCC1, ZPR1, HSPA1L, DNAJA1, VPS4B, PSEN1, ALG14, ALG10B, SIPA1L3, TGOLN2, CNOT9, CHN1, SUV39H2, UBE2J1, DRC1, STK25, SYNGR1, TRPV4, AGER, SSU72, BPTF, SERPINH1, SEMA3E, METTL14, SRPK2, CDC42EP2, SCNN1B, PIAS3, ZBTB7C, PDGFRA, CDKN1C, ADAMTSL4, PISD, TANC1, MRGPRX2, U2AF2, CUL3, FZD1, ARID4A, STX8, NDP, MT1B, AIMP1, PROK2, POLB, SGTA, FOXC1, RRAGB, DNAAF11, TNNT2, OR1A2, AK1, CHPT1, KIT, EPB42, RIMKLA, CPB2, TRAF6, MET, C4BPB, GPR37, PPT1, ARSH, WNT3A, TGFB2, KLHL24, SOCS2, CELSR3, FLOT1, KCNMB2, CDC42, CETN2, HCFC1, ITGAL, SELE, OR2B2, VKORC1L1, ARNT, FMN2, LARGE2, LYVE1, NOD2, GLRX2, MCFD2, DBH, GTF2B, PITPNM1, PLET1, GPX1, SLC30A8, UBE2N, NAP1L2, KRT8, NFKB1, OR1K1, TAS1R1, CAPZB, ROCK2, HS3ST3A1, NEK2, TSG101, ITGB1BP1, PTGER4, ADCYAP1, NR1H3, PCDHGC3, KLLN, CYTH1, SPINT3, ALS2, PPP3CA, UGT1A4, CD55, WNT3, SKIC8, KLRC4-KLRK1, ENG, ATP1B3, WDR97, CXCL11, ARHGAP11B, FANCG, GAS6, KIF26A, TNIP1, SOX17, TPGS1, GAD2, SPAG5, POU5F2, EDAR, H2AC20, ADAM15, MAF1, OBSCN, DNAJC13, MYC, SKIC3, RAD9A, RAB6B, VEGFA, H1-0, UBE2C, TMEM259, PSPN, ATG12, TCF3, NT5E, RRS1, COX7A2, JAK1, CORIN, FBXO2, PPP2R2A, SHH, THEMIS2, RIPK2, GPR68, PIK3R3, ESR1, CASP3, CPNE3, HLA-DMB, CCDC39, PRRX1, PAXIP1, FAM9C, IL18, AATF, RPP21, AR, PSMD6, TMC8, CCL4, SUDS3, SLC22A6, SLC17A7, PAK5, ITGAX, KCNH5, CHRNA1, PROM1, DSG1, SLC22A16, PUS7L, GPR4, UBXN1, S100A6, CRIPT, SLC67A1, PIGH, TNFRSF9, SOX15, BTG1, IFRD1, CXCL12, SNTA1, IFNB1, CNR1, CCDC14, HSP90B1, ANKRD2, TIMM10, FBH1, PTPN6, ATP5ME, PDHX, SCN4B, GGTA1, HSF4, HTR1A, SNAI2, PSMG2, MAD1L1, KCNG4, PLA2G12B, MARK2, LTBP4, SREBF1, CREB1, ANAPC15, FOLR1, P2RY1, MAGEA3, WNT10B, EPO, FYN, LMX1B, GALNT15, BRD8, CACNG4, ATP5F1C, BMP4, HIVEP1, RANGAP1, CDIPT, COX7C, CPN2, UBA52, DRD2, CHRNA4, GRN, GRB2, POLA2, DRD4, DNAJC8, TAS2R45, CD27, S100A7, SIN3A, UBE2E2, EPS8, PKIA, FASLG, KLC3, XPO1, KDM1A, PRKN, PDGFRB, GORASP1, ERBB4, GJB1, HAUS1, SNX10, ALOX5, PRKAB2, TTLL9, HACD3, BMP7, GLB1, SUOX, DAXX, RAD1, NOTCH4, G6PD, CTH, RGS20, NTRK2, DEFB126, H3C11, SPHK1, TNF, IFNL3, YY1, SDC4, MAP3K8, HLA-DQB1, STX1A, TFIP11, VLDLR, SCARB2, NTF3, MTCH2, OR4C15, PRP4K, DRP2, PPARGC1A, SCD, FOXN1, PPP1R9A, ITSN1, ANKRD1, ZNF222, NUS1, DNM2, SLC45A3, ACTN1, GNG2, NQO2, ASS1, CCL2, CHUK, CD207, WDR43, EVPLL, GNA12, POU5F1, CYP8B1, SPTAN1, IL6R, SOCS7, EMD, C1GALT1, NRGN, NDUFA12, KCNIP3, SPRTN, OR2AK2, WWTR1, ZAP70, SP100, RASA2, TRPM8, MYL6B, HOXC10, AGBL2, EMX1, RASA3, TGFBR1, PCK2, CTNS, CTCF, MTCL3, GSTM3, SOD1, PRKAG2, BPIFA1, ECRG4, EEF2
Column: pone.0200003.s006.txt--Unnamed_245

Paper: PMC6049916 (part 74 of 145)
